Source: Rummagene, which extracts columns of genes from supplementary tables. Genes are given as human symbols even where the study used another organism, and not in the table's order.

Genes (28): ACTA2 CA9 CASP3 CD3E CD44 CD68 CDH1 EGFR ERBB2 ESR1 FN1 GATA3 H3-3B KRT14 KRT19 KRT5 KRT7 KRT8 MKI67 MS4A1 MYC PGR PTPRC RPS6 SNAI2 TP53 VIM VWF
Column: 43856_2023_414_MOESM12_ESM.xlsx-Table_1-Gene_Name; 43856_2023_414_MOESM10_ESM.xlsx-Table_1-Gene_Name
Caption: validation cohorts have significantly different survival curves (log-rank p-value < 0.05 for n = 15**9**)  Supplementary Data 9

Genes (30): ACTA2 CA9 CASP3 CD3E CD44 CD68 CDH1 EGFR ERBB2 ESR1 FN1 GATA3 H3-3B KRT14 KRT19 KRT5 KRT7 KRT8 MKI67 MS4A1 MTOR MYC PGR PTPRC RPS6 SNAI2 TP53 TWIST1 VIM VWF
Column: 43856_2023_414_MOESM8_ESM.xlsx-Table_1-Gene_Symbol; 43856_2023_414_MOESM11_ESM.xlsx-Table_1-Gene_Name; 43856_2023_414_MOESM9_ESM.xlsx-Table_1-Gene_Symbol
Caption: we compared the classification results using molecular subtyping vs. the survival subtyping approach (Fig. **5**)  Supplementary Data 5

Paper: PMC10730890
